Paper: PMC5113819
Source: Rummagene, which extracts columns of genes from supplementary tables. Genes are given as human symbols even where the study used another organism, and not in the table's order.

Column: v1.xml-Table_1-Antigen
Genes (13): PECAM1, WT1, PDGFRA, FOXD1, CUBN, SOX17, NPHS1, HOXD11, GATA3, CDH1, UMOD, KDR, PAX2
